Paper: PMC2843937
Source: Rummagene, which extracts columns of genes from supplementary tables. Genes are given as human symbols even where the study used another organism, and not in the table's order.

Column: v1.xml-Table_2-Gene_ID
Genes (26): XPA, ARHGAP6, HEPH, IFNG, DLC1, AR, ABCB7, VSIG4, ZC4H2, CNTN4, DOK5, IL1RAPL2, NEXMIF, SDK1, MYRIP, ADGRL3, CDH2, PAK3, DSCAM, PRDM5, GRM8, USP11, ARHGEF9, CYTH3, NCS1, NDST3

Column: v1.xml-Table_6-GeneSymbol
Genes (34): IFNG, DSCAM, EXOC6B, IL1RAPL2, ARHGAP6, CNTN4, USP11, PRDM5, NEXMIF, MYRIP, HEPH, ADGRL3, SDK1, NCS1, EDA2R, CYTH3, DOK5, DLC1, CDH2, ARHGEF9, VSIG4, ABCB7, ZC4H2, NDST3, GRM8, NPNT, XPA, SESTD1, ARHGAP24, IER5L, CACNA1B, AR, NEUROG3, PAK3
